Paper: PMC3736531
Gene lists read by software from the paper's tables and supplementary files (Rummagene). Names were converted to human gene symbols, whatever the organism studied; row order is not kept.

Column: ECAM2013-541695.nxml--Symbol
Caption: tumor cell migration, invasion, and metastasis and further confirmed by qRT-PCR with specific primers (**Table 2**)  qRT-PCR primer sequences and measurements for the potential curcumin-related genes analyzing by Affymetrix ChipQ-PCRAKR1B10ARHGDIADHRS1PIK3R3FN1PTK2VAVlPXNITGA2FYNPRKCASHC1SHBRAF1TLN1ADAM10HDAC4CALM1SEPP1EPHB2
Genes (19): ADAM10, AKR1B10, ARHGDIA, CALM1, DHRS1, EPHB2, FN1, FYN, HDAC4, ITGA2, PIK3R3, PRKCA, PTK2, PXN, RAF1, SELENOP, SHB, SHC1, TLN1
